Paper: PMC10886412
Gene lists read by software from the paper's tables and supplementary files (Rummagene). Names were converted to human gene symbols, whatever the organism studied; row order is not kept.

Column: animals-14-00589.nxml-Table_1-Genes
Genes (9): ACTB LUM POT1 PPARG PCNA DNASE1L1 SOX9 RUNX2 PES1
